Paper: PMC11656274
Source: Rummagene, which extracts columns of genes from supplementary tables. Genes are given as human symbols even where the study used another organism, and not in the table's order.

Column: CPZ1-4-0.nxml-Table_2-Antigen
Genes (6): CD9 ENPEP MCAM PDPN PECAM1 PTPRC
